Paper: PMC6661816
Gene lists read by software from the paper's tables and supplementary files (Rummagene). Names were converted to human gene symbols, whatever the organism studied; row order is not kept.

Column: 13065_2019_573_MOESM1_ESM.docx-0-Complexes
Caption: well as atomic number of two tautomers 6MP-7 and 6MP-9 were shown in Fig. **1**  Additional file 1: Table S1. Zero point energy (ZPE, a.u.), total energy (ET, a.u.), standard Gibbs free energy (Gθ, a.u.) and enthalpy (Hθ, a.u.) at 298.15 K obtained at the B3LYP/6-311++G**//LanL2DZ level for ten complexes
Genes (8): C12orf57, C2, C3, C4A, C5, C6, C7, C9
